Source: Rummagene, which extracts columns of genes from supplementary tables. Genes are given as human symbols even where the study used another organism, and not in the table's order.

Genes (7): GMPS, NLRP12, RPS12, FCGR1A, H4C14, TAAR1, H3C14
Column: 12864_2023_9455_MOESM5_ESM.xlsx-Sup_Mat_5_Canonical_Pathways-Unnamed_3
Caption: canonical pathways and diseases and functions identified by IPA are shown in Supplementary Materials **5**  Additional file 5: Supplementarymaterial 5. Canonical pathways associated with the positional candidate genesmapped within TRD regions

Genes (93): ATP6V1D, ASF1A, ANO8, ANAPC7, ABHD8, ANG, ADGRA1, AK7, AATF, AGA, ANKLE1, ATG4D, ASXL2, ARMC1, ARRDC3, ANKIB1, ADPRM, ATF5, ACSL3, ACAP3, ADSL, ANKMY1, ARHGEF11, ALDH16A1, ADAT2, ACAP2, ALOX15, ADAMTSL1, ARPC3, ADD3, ALG1, AKAP9, ABCG1, ARHGAP39, ALK, ATP5F1A, AK5, ATP6AP2, ADAM8, ARHGEF33, ATP5MG, AGAP1, ALOX12, ATG2B, ATP2B4, ANKS3, ARPP21, ADAM11, ANO1, ASCC2, ASGR2, ANXA13, ANGPTL1, ARL9, ADAR, ATG3, ALKBH8, ABCC4, ATP4B, AASDH, ARRB2, AHDC1, ADAMTS17, AOAH, ACSS2, ADPRHL1, ATP2A2, AIG1, ASGR1, ANGPTL6, ARID1B, AP2A1, ACACA, ADRA1B, ADAP1, ALPL, ASIC2, ARL8A, ARID3B, AKT1S1, ARL6, AGRN, ARHGEF25, AMDHD1, ARHGEF40, AVPR1B, ADAMTS9, ADGRV1, ATXN7L1, ABR, AP3B2, ARPC5L, AMFR
Column: 12864_2023_9455_MOESM4_ESM.xlsx-Sup_Mat_4-Unnamed_5
Caption: within the interval of the candidate lethal TRD haplotypes are shown in Supplementary Material **4**  Additional file 4: SupplementaryMaterial 4. Genes mapped within the interval of the candidate lethal TRDhaplotypes

Paper: PMC10329377
